Paper: PMC12469578
Source: Rummagene, which extracts columns of genes from supplementary tables. Genes are given as human symbols even where the study used another organism, and not in the table's order.

Column: gels-11-00753.nxml-Table_3-Sample_Name; gels-11-00753.nxml-Table_4-Samples
Genes (5): C2, C3, C4A, C5, C6
